Gene lists read by software from the paper's tables and supplementary files (Rummagene). Names were converted to human gene symbols, whatever the organism studied; row order is not kept.

Genes (6): CACNA1C, CDH4, CNOT3, HERC2, PEX1, TBCK
Column: media-2.xlsx-Cohort_Raw_Data-Unnamed_14

Paper: PMC10863025
